Source: Rummagene, which extracts columns of genes from supplementary tables. Genes are given as human symbols even where the study used another organism, and not in the table's order.

Genes (368): TRMT2B, HLA-DMB, NUP58, RSRC2, PDZD11, RPS4Y1, SOD2, CAPZB, RPLP2, GSPT1, RPS19, NBPF15, MMP9, ARHGAP18, VMP1, RPL13, ZNG1A, ACP3, CAPZA2, ARNT, EIF1AY, RAB18, EIF1AX, EML4, RAD23B, RPS18, DNAJB1, NUF2, PAFAH1B1, RASSF2, ADGRG1, JAK2, RPL29, L3MBTL2, CREBL2, IL1R2, CYBB, LIN7A, RPL37, ARRB1, VPS35, MPG, RPL36AL, RNF40, NCF2, RHOG, CEP128, RPL11, RPS29, CCDC25, AKAP9, RPL24, MAD2L1BP, RPS15A, ZNF669, PECR, FIG4, METTL4, TCTA, KCNE3, RPS24, FBXO32, ABI3, LSM5, SLU7, RPL10A, RPL36A, RPL9, LASP1, HMGCR, HBEGF, KCNJ2, RPS3A, ATXN7, BLTP1, TPGS2, IL18, PLBD1, RPS16, RPS7, RPS20, ELF4, NUS1, RPL10, MTARC1, RPS14, IFITM3, MT-ND3, ITGB2, MT-ND6, PFKFB4, RPL23A, USP9Y, FCRL6, SIKE1, CYB561, JUN, RNF24, UVRAG, YWHAZ, DDX3Y, DDX39A, CLDND1, EPC1, PDHX, CYRIB, RPE, ANKRD12, PFN1, ZPR1, DHX16, RPS27A, SLC38A10, ASPH, IL7R, ATF4, NOL4L, PLPBP, KMT2A, CASC3, SRSF8, CFAP45, RNF139, SLC11A1, RPL35A, TRIM24, ELL, CLK1, TESK2, RPS27, DYRK4, CD55, RNF149, ACSL1, OXSR1, NUMB, MSN, KLRD1, LONP2, MAL, BACH2, SNF8, GNGT2, H3-3A, MITD1, GSDMD, FGR, HGSNAT, RPL13A, RETREG1, CD52, PIP4P2, SVIP, DUSP2, ZNF689, DNAJC2, PRAM1, SRSF5, MDM2, TMEM128, H1-0, S100A11, ALG14, AASDH, ZGRF1, TKT, TPX2, RBP7, RPL5, BEX4, RPF1, RPL37A, TOX4, PEBP1, PITPNB, C5AR1, CYB5R4, HSPA6, SRSF7, RPS4X, BCL2, TMEM216, GPAT4, RNF11, DDB2, OST4, IGF2BP3, RPS6KA1, DHRS7, LCP1, GPBP1, UBQLN2, TRIQK, SMAP2, DDX39B, RPL12, VNN1, TRIM11, RPL27, PGD, ACP1, C16orf54, CSNK2A1, QSOX1, RPL19, CNOT6, LAMP2, RPL39, FKBP8, CCNB1, TRIM25, CMSS1, TXN2, ZMYM5, TAF1D, CSNK2B, REPS1, PDGFD, FGD4, TTC38, RPL38, LDHB, RNASEK, TRAF3IP3, CRTAM, FTH1, WDR43, SKAP2, WDR83OS, PIK3R5, RPL41, XPOT, HTT, SOD1, SPON2, RPL7, CEP152, KLF9, EEF1A1, CCNA2, IRAK3, TRIM69, ACTR2, ADGRG3, TOB2, ALPL, ECHS1, FES, PTGS2, ACTB, RPL31, SHOC2, TXNL4A, ELMO2, UTY, ECT2, ZNF197, UBA52, FKBP5, KCNJ15, RPL30, RPS2, STXBP5, WAS, RPS21, SLFN11, TLE3, FAM13A, CYP4F3, NR4A2, RPS6, RPL32, SIRPB1, CANT1, GNG10, DDIT3, SLC40A1, TMED5, RPS23, RPS5, S100A12, BIRC3, GPR160, MAN1A1, GNAI3, EVI2B, LTF, RPL35, LRRC37B, RAB29, IFRD1, CPD, RPL8, RPL23, RPL34, FADS1, CCDC90B, RPS12, HLA-A, LDLR, RIPOR2, SCO1, SLC25A37, KLHL2, EEF1B2, TUBA1C, TOMM20, GMCL1, PTPRN2, SERGEF, VNN2, TOP3A, CAMP, TRPC4AP, ZRSR2, MNDA, ALOX5AP, CTSW, ST3GAL6, THADA, TNFRSF14, PHF14, SNX10, MXD1, DOCK8, CMTM2, GTF2H3, KLHL18, RPL27A, RPS25, S100A9, EPN1, ALOX5, ZNF701, PANK3, NFE2, STAP1, LYST, ARHGEF40, GMEB1, GPCPD1, NIPA2, HNRNPC, ANKRD36, PELP1, TMEM154, TMEM71, IMPDH2, GZMK, ZNF281, SEPTIN6, LEPROTL1, DNAJC13, SUGT1, HLA-DRA, AMIGO2, MARCKS, GCA, TRMT13, CTSS, BTNL8, RPS11, SPG7, RPL21, STXBP3, CAMK4, RNF166, NXT1
Column: Table6.xlsx-T_NK_cells_DESeq2-RA

Genes (246): MARCKS, DHX40, SEC11A, KLF11, GMPS, PTRH2, TRAT1, PSAP, MFSD8, LRRC8D, PLBD1, TBC1D15, CDC14A, FXYD5, KLF9, DDX3Y, DMAC1, KIF3A, SDHD, EPC2, THEMIS2, IFI27, RNF149, CNTLN, TMEM59, CENPC, ZNHIT3, INPP4B, APP, DMXL2, ARID2, GCA, HIVEP2, SYS1, TMEM123, RPS4Y1, PPP1R15B, PCNX1, HSDL2, DAPP1, MT-ND6, KBTBD7, PNISR, CARD16, TNRC6B, ITGAX, TADA1, RAB27A, ZNF789, RSPH3, CYSTM1, PSMB9, TCTA, SERPING1, UBB, TMEM165, KLHL15, RORA, PYCARD, TNFSF10, APOBEC3G, KLF2, DBF4, BRD3, NDUFB7, PFKFB4, SHCBP1, H1-3, ITCH, LGALS1, SIT1, IRF2BP2, SEC63, ZBTB1, GBP1, CNST, TTC9C, SNX10, TNFRSF10C, CCT5, ANKRD22, RHOH, PHF12, DENND10, TLE4, ATP6V1A, ALOX5AP, TMEM184C, CLC, CCL4, BEX3, TCF7, ATP8B2, CCR1, MS4A1, BACH2, NCBP2, DRC2, VEZT, PTAR1, TUBGCP6, RANBP9, GOLGA8B, TOMM20, HBS1L, TAF1D, NAA38, GAR1, CST7, EIF1AY, SESTD1, NOP53, PI4K2A, NDUFB6, UBXN2A, BCAP29, EMILIN2, FBXO28, DTHD1, EIF5, SRSF11, EIF5AL1, NUP107, POLR2A, VTI1A, AHSA1, SLC38A1, DEFA3, MMP9, RPL7, RNF216, ZNF43, JUND, DUSP16, RAB32, BRMS1L, NOAZFP, HCST, TDP2, USP42, FCAR, TSLIG1, KHSRP, PPP6R2, H1-2, METTL23, LSM14A, CD300A, LMO7, IDH1, CARS2, PNO1, PPP1R15A, SLC16A3, DUSP6, DYRK4, FAM13A, SUCLG2, ARPC5, FOXN3, GARRE1, NFKBIA, PGD, WDR45, CA5B, SMARCA5, BCL2, SREK1, CTDSPL2, ZBTB14, EIF3B, AHNAK, PTGES3, CRISPLD2, WDSUB1, H2AZ1, MAFG, ZNF570, CKLF, RABAC1, RIF1, BROX, CBL, LPAR6, POLE3, MYL6, MCRIP2, EIF5A, RHOF, DPP7, ARHGAP15, NUMB, YES1, ADI1, PILRA, TMEM156, SUPT4H1, PIK3CA, CFD, RNASE2, TIAM1, TSN, AAK1, GTF2F2, N4BP2L2, GCN1, HMGXB4, POR, CAP1, KLF3, LMNB1, IL13RA1, RHOC, AOAH, TMEM131L, PI3, CDK11A, CRYBG3, TIMM8B, NFRKB, FCGR1A, CCPG1, SQOR, ZCCHC7, CHI3L1, JUN, RETREG1, FAHD1, ALKBH3, MDM4, ACAP1, PPP4R1, CAPZA1, ATP1A1, TRAPPC13, SEC61B, STX16, PARP11, NOP10, TCERG1, SLC71A1, LAMTOR4, SESN3, L3MBTL3, BANK1, SMYD4
Column: Table6.xlsx-T_NK_cells_DESeq2-SSc

Genes (261): MRPL47, RNF13, LAP3, ARMC8, RNASEH2B, PTPRA, MRPS9, RICTOR, METAP1, CDK9, CCDC191, SLC20A1, SACS, FAF2, XAF1, KLRD1, SSBP3, CYSLTR2, KNOP1, MAD2L1BP, EXOC6B, CETN3, C5orf22, IFRD1, PSMD6, RPS3A, TMED5, TTC17, VPS53, TMEM181, RSF1, RPLP2, GNLY, APLP2, SURF6, H1-2, RPL9, SNX20, MTERF2, PSMD1, IP6K2, TMEM170B, PTTG1, CDC73, RPS4Y1, ATP5PD, TPT1, RNF38, TRAFD1, CCDC88A, GSE1, PSPC1, HEXIM1, GPSM3, PLEKHB2, CHAMP1, CD40LG, GOLGA1, PIK3AP1, GOLT1B, GCSAM, ARID5A, MRPL43, CRTAM, AKR1C3, TMX3, EXOC6, ADRB2, FAM219B, TMC6, CREB5, HIF1A, SLC15A4, COPB2, CCL5, ERCC4, C2orf69, HAUS8, RPL36, RETREG1, PRF1, CCSER2, PLEKHA2, CAMK4, AKAP8, SMG1, MYOM2, GIMAP7, JAKMIP2, MCM5, ZNF429, RPL11, NSUN4, PAFAH1B1, USP37, SH2D1B, DDX6, RPS26, BNIP1, TOB2, TRAPPC2B, IFIT2, TENT5A, RPS16, ZNF22, GLOD4, PSMC6, KLRC2, IDNK, BOD1, MTIF3, FHIP2A, CCSAP, RPS23, LENG1, SF3B2, MRPL24, EIF5, CRYZL1, RPL39, CRCP, TCF7, ZEB2, PLP2, UBQLN1, IL7R, SHCBP1, C1orf52, ADPRS, GZMB, SPAG16, FTSJ3, TGFBR3, SLC25A13, BCL11B, PAGR1, PELO, FOLR3, YLPM1, DSTYK, CEP85, RPP40, MEI1, CEP44, EEFSEC, RPS25, RASSF4, RNASEH1, RPL38, RPL30, INO80D, ST3GAL6, RPS17, ARF1, KANSL2, UBA52, RAB3GAP1, CTDSPL2, CTSW, ERAP2, HAX1, MANEA, MALT1, RASSF5, SNX19, EEF1A1, ZNF684, LDHB, CCR2, C11orf21, KBTBD2, NRAS, LY9, F2R, TLE4, ARMH1, KIAA0232, SNRPB2, AGPAT4, RPL5, RALBP1, GNG2, REL, MAP9, AHSA1, CSNK1G1, NDUFAF3, SAMD8, USP12, EXOC3, WTAP, CNP, GOLM1, PDE8A, FBXO22, CCDC91, ZNF569, TCAIM, MARCHF2, NEMF, SYNGR2, ZGRF1, RPL23A, ATG14, NCALD, TEX261, ATP11C, RNF216, OXNAD1, BHLHE40, MTMR2, TNFRSF1B, FGL2, MICOS10, HDAC7, PPM1D, ZNF567, RPL22, PDP1, ELL, ATXN3, PCBD1, TAOK3, TFIP11, CCNG2, PLRG1, TMEM9, SP140, PRIM1, IFNG, CMAS, UCHL5, CRYBG1, IFI30, CDYL, TMEM91, RPS12, BPGM, TFPT, RNF213, NDUFA8, SAMD3, PRSS23, YES1, NBPF15, THAP11, MKRN1, LCORL, PDXK, HLA-B, ATP11B, UBL5, TNF, COX17, KLRF1, LSM5, RPS5, CASP6, ZNF486, CENPE, MAPK13
Column: Table6.xlsx-T_NK_cells_DESeq2-AAV

Genes (267): TPM1, CHI3L1, C19orf25, FCRL6, GNG5, ARMC1, UTY, SKI, LARP4, TRMT10A, FKBP1A, DPM3, MCMBP, ALDH2, CD86, MEF2C, HMGB3, HRH2, SCO2, CA2, COX6A1, LILRA5, DHRS12, TRIM56, BTRC, QSER1, NPL, VSIR, FBXO34, MKNK1, ITGA4, HS3ST1, IL1B, CHEK1, P2RY10, SHLD2, PIK3IP1, STX10, TCF7L2, GCNT2, WIPI2, THBS1, ATP5MC2, PYGL, DNMT1, TAB2, CYP20A1, GTPBP4, NDUFB10, EIF6, MBNL1, NFE2, IL13RA1, MNDA, CDK1, TRIB1, TMEM219, EIF1AY, FCN1, HUS1, ARPC3, RPL18, OSER1, SF3B3, DDX3Y, CLC, CD8A, CCL3L3, ATP6V1A, USP9Y, CPVL, PYCARD, CCL3, UVSSA, LAMTOR4, PCNT, NUDT9, SPAG9, TMX2, NOP10, BRD7, FTL, GPX1, FRMD8, EEF1D, PBX3, PPCDC, NAGK, MRPL13, FCGR2A, GMFG, CCL4L2, CMAS, C3orf62, ANXA1, GPN3, CAND1, LPCAT2, COX5B, OTUD6B, AK9, UBE2H, RSBN1, NCBP2, CDC27, ANAPC13, CYB5A, GAR1, TBC1D15, ALOX5AP, RPLP2, LST1, PON2, IPO5, PRPS2, COG5, CLDND1, FCGRT, NUP98, LYZ, DSC2, PIGC, OAZ1, NFAM1, BLOC1S1, CCDC88B, FTH1, PSMB9, TCF12, ZBTB1, NUDT21, MYC, NAB1, LILRB2, SLC31A2, FKBP5, ARHGEF9, CD3E, MAN1A2, CST3, IFI30, VPS13B, SCO1, C18orf21, NCF4, ATP5PF, SERPING1, CCL4, PUM3, UBXN1, TVP23B, WASHC2C, EIF1AX, LMAN1, RAB32, PLBD1, DNAJC16, ALMS1, EGR2, NTAN1, LUC7L2, KDM3A, RNASET2, VPS13D, CD36, S100A6, NR4A2, RNASE2, ZHX1, UBA52, MRPL55, LTB, RPS4Y1, AIF1, UBR4, NDUFB6, HSBP1, EVI5, S100A4, MYL6, TYROBP, POM121C, CYSLTR1, TRAPPC2L, GPAT3, TAF9, TP53BP1, GPR180, TKT, TNFRSF10C, TNFSF10, ATP6V0E1, FCER1G, PYGB, PCLAF, RAC1, S100A8, LY75, SIPA1L2, SUGT1, ARHGAP19, CSTA, FCGR1A, AEBP2, DEMA1, RPS19BP1, ZNF639, TMEM109, LRIF1, CYBA, PFDN5, S100A12, S100A9, CNBP, SLK, CCDC71L, FUNDC2, ATP6V0B, MRPS31, VPS50, PSMD10, AAK1, SETD7, PSAP, PEA15, C1QBP, TXN, STK38L, SRA1, PRDM1, NDUFAF3, LSM10, MPZL1, CD300LF, ASAH1, IKZF5, CFD, CYSLTR2, OSTF1, PIM2, DHX57, DDX24, SART3, GIT2, PMM2, RPS5, SAMD9, TSPO, RPL10, CEP15, MS4A6A, ILF3, NPC2, KIZ, HMG20B, CDC123, RNF213, UNC119, ADCY7, SQOR, OPTN, BRD4, PRCP, KRT23, CALR, PNKP, ITGA6
Column: Table6.xlsx-T_NK_cells_DESeq2-IIP

Genes (112): HERC5, RAB21, RFK, CCDC90B, BAZ2A, JOSD1, ZMAT1, STX4, PFDN1, NRDE2, PMAIP1, RCOR1, PSMD9, GBP5, NFKBIA, GIMAP4, SMAP2, PNPLA8, HLA-F, AFF1, RALY, TNFAIP6, PPM1G, POM121C, TATDN3, SSR4, TLR10, RAP2C, BIN3, CCT4, SPTLC2, DTX3L, CDIPT, BST2, RASSF2, GDI2, RIGI, ZNF669, NCOA2, BCL2, MRPL44, BRIX1, SMARCC2, SAMD9L, GBF1, TAP2, IL1R2, ERGIC2, HLA-DQA2, CLIC1, QRSL1, CNPY3, TCERG1, PIN4, H2BC5, PLAC8, U2SURP, ZFP36L2, RPS4Y1, SNRPC, ZNF700, CR1, EFCAB13, TSLIG1, GBP1, SPOPL, MRPL21, RIOK2, C5orf24, EIF3D, RSAD2, PCDH9, MRPL34, KRCC1, FAM111A, KRIT1, ST3GAL1, DDX3Y, IFT74, TADA2B, MTO1, MS4A1, CNPY2, EIF1AY, RAB12, XAF1, EPSTI1, IFI16, NCF1, YPEL1, GATAD2B, XRN1, TRAM1, IFI44L, SFSWAP, DAPP1, NBN, ZNF518A, ODC1, MAPKAP1, LRRFIP2, HMGA1, PTPN1, IL1RN, CARNMT1, ZNF141, PSMB8, MTSS1, PUM3, ZMYND8, TMEM140, TMEM9B
Column: Table6.xlsx-B_plasma_cells_DESeq2-SS

Genes (325): COPE, RBMX, CLEC2D, TRMT13, PSMA5, TSR2, SNRNP70, XAF1, OAS2, CCT8, USP34, NDUFB6, FAM217B, USP8, EEF1B2, SBDS, NEMF, XPA, UBE2L6, GCC2, CEP63, SUZ12, NT5DC1, AFF4, ID2, MT2A, ANAPC10, FKBP3, FKBP15, HACD4, SSR1, F13A1, IP6K2, SEC62, CD79A, NEK1, PSAP, CCNT1, CELF1, GALNT3, EIF3D, EIF1AY, IFIT1, FAU, SOAT1, HNRNPD, PPT1, ATRX, SLAMF7, KMT2A, ZNF518A, PARP14, UBAP2L, ELL2, CD2, RPL8, YTHDC2, ACTR6, PPIG, IST1, JUNB, APOL2, SNX5, IFIH1, GBP5, SMCHD1, RAB27A, ADH5, LAMTOR1, IQGAP2, NAGK, LARP4, CALR, TRIM21, MTSS1, MYO1E, SLC38A1, ANKRD17, TBL1X, SUPT20H, AIF1, SAMD9L, MYSM1, VRK2, SMIM10L1, TNFSF13B, DDX3Y, VCAN, ZNF106, SUPT6H, ME2, IFIT3, RBM25, EBAG9, HNRNPR, USP15, TMEM156, TLR2, CNOT4, RBBP6, TPT1, ZCRB1, C9orf78, ZNF441, SAMD9, ATP5PF, UBXN4, PPP1R12A, ANKRD13A, CEP290, PPP1R3B, C6orf62, PRPF40A, NMI, HIKESHI, PPP1R15A, ZCCHC7, ACBD6, KDM5A, ZFC3H1, HNRNPDL, SKP1, KMT5B, HECTD4, TIFA, PRDM1, GNLY, ROCK1, TIA1, ANKRD44, TPM1, NPAT, VTI1B, CEBPD, ECPAS, MPEG1, RPS4Y1, NUCB2, TRAF3IP3, ARID4B, SENP6, TGS1, TUT7, TTC1, VPS41, STXBP3, PPBP, ZNF267, ARPC1B, PARP1, PPWD1, PHACTR4, PDPK1, ZCCHC2, CEBPG, XPO7, DDX60, DDX17, MS4A6A, SCPEP1, NSRP1, STAG1, CASP1, DUSP1, ACAP2, TP53BP1, SLC16A7, SYNCRIP, SRSF6, TNFRSF17, DEFA3, POLR2B, PLAC8, MRPL40, ABRACL, HERC1, N4BP2L2, RASA2, BCL2, FGR, TADA3, NKAPD1, FBXO9, RPS7, SLA, LRRFIP2, C9orf85, PXK, PSME2, TNFAIP6, ATF7IP, NAA25, TMPO, ZNF791, THYN1, WDR12, CSNK2A1, RPL13, DDX60L, VEZT, PSMB3, TCEAL8, ANKIB1, SRRM1, ZNF91, RPL34, PIGBOS1, PLSCR1, HYCC1, TMEM126A, PCM1, TNFSF10, FYB1, KIDINS220, PHIP, PRPF4, MX1, CWC22, OAS3, EML4, PSMA7, CARD16, IFI16, METTL8, OST4, FCGR2B, MINDY2, CD36, BAZ1A, PAK2, MRPL22, RPIA, STAP1, NT5C3A, ZBP1, SPTLC2, CCAR1, ZYG11B, SPTBN1, EIF5B, DBNL, ZNF486, KMT2C, SPATS2, RSAD2, USP1, CAPZA1, KHDRBS1, VPS35, MEF2C, CWF19L2, NADSYN1, CAMK2D, UBXN1, FBH1, NFATC3, CDK6, GOLGB1, PRPF38B, PRRC2C, EPSTI1, PAPOLA, RPL13A, MNDA, GAPT, CASP4, LY6E, PDIA4, SP1, RNF13, CPEB4, ARCN1, STRBP, HERC5, TOGARAM1, MANBA, BCAP29, SAFB2, WASHC4, IFI44L, ISG15, ATXN7L3B, BOD1L1, SLAMF6, DPM1, TARDBP, HVCN1, NMD3, PTGES3, XIAP, ZNF302, GIMAP4, PSMB8, TMEM170A, TAF1D, SIPA1L1, RINL, SIKE1, OAS1, FBXO25, CGAS, SWAP70, UTRN, ATG4A, MAPKAP1, IFIT2, UPF3B, LOC102723407, APOBEC3G, TP53INP1, LUC7L3, CHMP5, UBE2V2, DCAF13, RAE1, CTNNBL1, CLIC1, ZC3HAV1, DAPP1, RNASE6, IRF7, SEL1L3, CCNI, LYZ, NUDT21
Column: Table6.xlsx-B_plasma_cells_DESeq2-DM

Genes (123): SSNA1, MT-ND3, CCDC47, ADAM19, GNG5, USP53, VPS26A, TGFBRAP1, MCCC2, DDX3Y, GLOD4, SNRPC, CLPX, PACSIN2, SS18L2, CREBBP, SMAP2, ELL2, SLC35E2B, UBN2, RPA2, RPAP2, ITPK1, P2RY13, PCNP, TNFAIP6, NOP10, PPP4R2, IRF4, MDFIC, GADD45A, UBXN1, FAM120AOS, CCT5, LDHA, FAM120A, CREB1, GGA2, IL1R2, CLPP, GNLY, CCDC191, WWC3, COMMD5, ZNF701, HIPK3, ASCC3, PKNOX1, SYNE1, TPP1, LIN7A, SERPINB1, TMEM208, PTPRA, PPP1R15A, PUM3, ATP6V0B, LRPPRC, TNKS, DYRK1A, OXA1L, MEAF6, TXNL1, PSME1, ATG16L1, CCT8, SOCS5, DCTPP1, ZRANB2, SELL, PTPRE, CCDC12, RSRC1, XRCC6, PARVG, SELENOS, H1-3, PPP4R3B, DPM2, SSR2, UBL3, FRS2, CUX1, REXO4, CTSD, UBE2Q2, RASGRP1, IRF2BP2, ARPP19, GPRIN3, CD300A, CYBC1, H1-4, TENT5A, RPS4Y1, MSL3, RBM22, LBH, C1orf56, MS4A6A, CCAR1, EIF1AY, ASCC1, PDCD4, LACTB, LCP1, GID8, TFAM, MARCHF8, NFAM1, CDK12, KMT5B, GTF2H1, TALDO1, RNASET2, PSMC5, SRSF2, METTL9, RPS4X, RTRAF, TKT, PDCD6IP, ERCC3
Column: Table6.xlsx-B_plasma_cells_DESeq2-RA

Genes (115): GOLGB1, EIF2AK4, CPNE5, RABEP1, HLA-DQA2, QPCT, FBXO25, CPSF7, DUSP6, BRAF, CARD16, RPS4Y1, ELF1, PRDM2, ARPC3, HACD3, ST3GAL2, PSMC4, USP15, H1-4, ARHGAP15, PTMA, NEMF, FTH1, EIF4G3, RPL7, C5AR1, SESTD1, PCGF5, S100A12, SLC4A1AP, TLR4, BRI3, CSTA, MYL6, LYZ, FCGR3B, DDX3Y, UQCR11, DDA1, UBE2E2, PDIA3, S100A8, CMTM2, FTL, CLEC7A, BCL2L11, PARP9, PTCD3, ASCC3, PPIL4, AQP9, DIS3, ALOX5AP, RPL4, EIF3H, ATP6V0B, PEA15, PTPN1, H3-3A, TNFAIP6, ARF1, TNFRSF10C, TNFSF13B, VASP, HMGB1, ZNF644, FCN1, SRGN, ADPGK, FCGR3A, USP9X, EIF1AY, PTGS2, GAPDH, DCUN1D5, CNPY3, CLC, FOXN2, AIF1, CSNK1A1, CCDC59, NRBF2, FPR1, IFT80, CAP1, SOD2, LST1, S100A9, SLC16A7, ZNF195, VCAN, SMARCC2, CIAPIN1, DDX21, CSF3R, NRBP1, P2RY13, RPL22, ATP6V0E1, S100A6, MNDA, SDCBP, CAMK2D, GMFG, ANKRD36C, KMT2E, B2M, TYROBP, PPWD1, RAB14, ITM2B, NAMPT, AIP, PSMC3
Column: Table6.xlsx-B_plasma_cells_DESeq2-SSc

Genes (96): SLC43A2, CCNG2, ATMIN, NECAP2, RAB21, LDHB, CANT1, PLAUR, ERGIC2, MSL1, BRI3, NDUFA11, OAS2, CR1, NOP10, UBP1, GPR65, CHML, RPRD2, DENND5B, KMT2E, LLPH, ANXA5, CSF2RB, ALPL, ATF6B, CEP63, VCP, IRF5, ELOF1, ITFG2, FPR1, SBNO1, AIM2, CKS1B, GDI1, MARCHF6, EXOSC8, OPN3, COPS2, SRSF2, CEP250, DHTKD1, RPS26, RBBP7, PPP6R3, SS18L2, IPMK, NUP88, RSAD2, GADD45B, UBXN1, OXA1L, MYNN, LRPPRC, SLBP, ATP6V1B2, H1-4, NUP98, SEC61B, PTGS2, LSM5, PPA1, SCAMP2, NGDN, SPOPL, TAF9, CCAR1, RERE, CHMP4A, NIBAN1, UTP23, CAMK1D, ERGIC1, ORMDL1, DNAJC13, DMXL1, GABARAPL1, SETD2, TGDS, TAF1, SERINC3, PSMB8, EIF3E, PLXNC1, C1orf56, CD302, ITGB1, MRPL52, TMEM9B, IQGAP2, PCDH9, DDX6, NAA38, TNPO3, TSNAX
Column: Table6.xlsx-B_plasma_cells_DESeq2-AAV

Genes (143): NUP214, MLKL, GNLY, LGALS2, CYB5R4, PSENEN, PLBD1, AIF1, FCER1G, DNTTIP1, LY86, CLTA, IKZF3, CDA, GPBP1, SEC14L1, ETS1, RPL5, TSEN15, GNG7, H2AZ1, MNDA, LEPROT, LYZ, SULT1A1, GPX1, EIF1AY, CHMP2A, TMEM120A, TNFRSF1B, UQCRFS1, H3-3B, UQCR11, MKKS, CCDC43, CST3, EPRS1, FTL, S100A4, RAC1, CCL4L2, CYBA, P2RY13, ITM2B, DDX3Y, IFITM2, NCOA4, TALDO1, KLRB1, FTH1, FPR2, HSD17B11, TM9SF2, CMTM2, S100A6, IKBIP, TMEM154, HLA-DRB5, GBP2, VMP1, PPP1R15B, S100A8, LRRFIP1, HRH2, S100A9, RAB3D, VNN2, LITAF, HSPA13, HBB, SCARB2, HSBP1, NOP10, ADGRE5, FCGRT, CKLF, STEAP4, RPS4Y1, FFAR2, POR, ARPC5, CLC, S100A11, RIN3, CASP4, GADD45B, DDX18, IGSF6, IKZF1, PXN, SH3YL1, OGT, CPQ, MYL6, CIMAP1B, B2M, CLEC2D, CTSS, MSRB1, GMFG, ELOB, POLR2G, PIN4, NDUFA1, PSMB6, OPTN, HCAR2, HEXB, PPT1, HCAR3, SERPINB1, LST1, RCBTB2, DNAJC7, TSPO, MAT2A, SGK1, CNPY3, LARS1, TMEM106B, ARRB2, SRGN, HBA2, CD63, CACNA1A, HLA-DOA, HMGCS1, UBA52, MFSD6, IL10RB, TUBA1A, FCGR2A, RALGPS2, HDDC3, FPR1, ANXA1, UBE2V2, MRPL22, CLPTM1L, TYROBP, FAM193A, PSAP, ATP5MG
Column: Table6.xlsx-B_plasma_cells_DESeq2-IIP

Paper: PMC11543407 (part 8 of 8)
